Paper: PMC11224716
Gene lists read by software from the paper's tables and supplementary files (Rummagene). Names were converted to human gene symbols, whatever the organism studied; row order is not kept.

Column: jgc-24-300-s001.xls-jgc-24-300-s001-Supplementary_Table_1_Primers_of_genes_used_in_the_study
Genes (13): CCND1, LGALS1, TP53, JUN, CDK1, GAPDH, CDH2, VIM, NRP1, CDH1, CCNB1, MMP9, WEE1
